Paper: PMC10161439 (part 1 of 2)
Gene lists read by software from the paper's tables and supplementary files (Rummagene). Names were converted to human gene symbols, whatever the organism studied; row order is not kept.

Column: 13058_2023_1648_MOESM3_ESM.xlsx-Hit_overlaps-CRISPR-Cas9_KO_screen_THZ531
Caption: We also investigated which transcriptomic features distinguish the cell lines resistant to THZ5**3**  Additional file 3: Table S2. CRISPR-Cas9 knockout sensitization screening results with THZ531. Log2 fold changes and FDR p values of targets of the synergistic kinases, and their main interactors, are highlighted
Genes (11): ZRSR2, CDK10, FKBP8, CDK13, ABCG2, TTC14, GART, CYP2A13, TYMS, MTHFD1, ARHGEF1

Column: 13058_2023_1648_MOESM3_ESM.xlsx-Hit_overlaps-Targets_Synergistic_KIs_No_overlap_with_CRISPR_KO_screen
Genes (43): IKBKB, KIT, PIM1, IGF1R, MAPK9, AURKB, CDK2, PRKAA2, PDGFRA, ATR, EGFR, ALK, SRC, ABL1, RET, RPS6KB1, MAPK10, GSK3A, CDK4, MAPK8, BCR, GSK3B, CDK6, MAPK14, ATM, FLT3, RAC1, FGFR1, PRKAA1, RAF1, CHEK2, CHEK1, ROCK1, AURKA, FLT1, MAP2K1, PIK3CA, MTOR, TEK, SYK, PTK2, MET, ERBB2

Column: 13058_2023_1648_MOESM3_ESM.xlsx-Hit_overlaps-Interactions_Targets_Synergistic_Kis_No_overlap_with_CRISPR_KO_screen
Genes (510): EDA, PPM1B, VAV3, HGF, FHOD1, RAP1A, KDR, EDC3, MRAS, ITGB3, CEP192, MUC1, PRKAA1, GFRAL, CENPA, MDM2, PTPRA, EIF3B, CDKN2A, EPS8, CDC25C, ARRB1, SHC2, SH3KBP1, YWHAQ, MUS81, VDR, DLGAP1, CCNA2, PDGFRA, MARK3, GSKIP, CDKN1A, CCNE1, ACACA, E2F1, ANGPT2, JUN, MAPK8IP1, CEBPA, XRCC6, CDKN2D, CCNE2, FKBP3, RAC1, LAMTOR4, GYS1, CSK, IGDCC3, MCM4, ROCK1, BAIAP2, UBASH3B, FLT3LG, HACE1, IKBKB, SRPRB, CHUK, POLD1, RPA2, HCK, ARFIP2, PDGFC, MAPK8, CKS1B, IRS2, RPS6KA4, FGF2, PRKACA, PTK2, SLF1, VAV2, ORC1, FRK, STAT3, CDC25A, KL, MEF2C, FGF1, PRSS12, RAD1, AURKA, CDKN2C, CCND1, MAP2K3, POLE, EXO1, MAP2K7, TAB1, MAP2K2, FRS3, PCNA, NCF2, BRCA1, ATRIP, CKS2, ASF1A, CDK4, NRG1, FOXO3, FCGR2A, IGF1, DCP1A, CDK2, FLT3, IGF1R, TPX2, YWHAE, INSR, CCNA1, MLST8, SPDYA, CALM1, LIMK2, ASAP1, HSPA1B, DCP1B, TARS1, CDC42, MDC1, DDX6, CDK6, ABL2, GFRA2, MEF2A, VEGFB, H2AX, ESR1, LCK, ADAM15, BTC, TP53, ARHGAP32, MYC, IGF2, PSEN1, LRIG1, NFKB2, MAPK3, KITLG, FKBP5, RECQL4, IKBKG, WRN, RRAGD, PEBP1, PREX1, PKMYT1, FZR1, TP53BP1, H1-5, STK11, RPS6KB1, RASA1, CCND2, DUSP16, INSRR, JAK2, ERCC3, NFKB1, ITGAV, MAP2K1, BCAR1, MAP4K1, CDK1, GAPDH, USP8, RACK1, BCL10, CAV2, SFN, PLCG2, CYFIP1, PAK4, H1-1, TUBA1A, CRKL, RPA1, KRAS, LIG1, DOK1, IRS1, RRAGC, EEA1, PRKAB2, NCAM1, PDGFRB, CD44, PTPN2, FLT1, SHC1, RICTOR, RBBP8, MAPK10, MET, MCF2L, MAPK8IP3, HSP90AB1, CBLC, BTRC, RBL1, CDC7, PPP2CA, GFRA1, INPPL1, PIK3R3, DCLRE1C, AREG, TGFB1I1, PIK3R2, RB1, ORC2, KIT, PRKAG2, DNM1, CALM3, TRAF2, ERRFI1, POLR1A, CDCA8, PIN1, EIF4EBP1, PIK3C2B, TEK, BRAF, CDT1, GRB2, FGF6, TELO2, BCL2, DUSP8, RPS6, HBEGF, KHDRBS1, CDKN1B, RANBP2, PGR, ALK, DOCK2, TNS3, PTK2B, RELA, MTOR, PPP1R2, CSF1R, EP300, FKBP1A, TGFA, RAD17, GRB7, MAP3K4, PDGFA, RHOA, MEIOB, CUL4A, EGF, MAPK1, LYN, DDB1, CDH1, RIN1, PECAM1, RBL2, NRAS, CDC20, EPGN, SYK, PXN, ANGPT1, MAP3K1, MAPK9, ARHGEF7, ABI1, LAMTOR1, GFRA3, MAP2K6, NFKBIA, LOC102723407, CHN2, MAPKAP1, SOD1, SHC4, PTPN12, GSK3B, YWHAB, SLA, EREG, FGF4, PLCG1, YWHAG, RPTOR, PIK3CA, MAP2K4, CD4, NIN, MAPK14, ERBB2, ERBB3, SRC, ILKAP, SH3GL2, TLN1, PRKCQ, MYCN, H1-2, PLK3, FRS2, RAD51, MAP3K3, FCGR2B, FGF23, TRAF6, PTPN11, CLIC4, NFKBIB, PTPN18, CHEK2, CDK7, ZAP70, PRKDC, CDC25B, TSC2, CDKN3, ACTN4, GAB1, NCKAP1, KEAP1, PDCD6IP, BAD, SNAI1, NBN, PDGFB, BLK, AKT2, KSR1, SEPSECS, BIRC5, PHB1, RRM1, CALU, CDKN1C, H3-4, RET, MBP, ARHGDIA, FGF8, RAD50, YWHAH, YWHAZ, MAP3K14, INS, RND3, RHEB, CRK, DUSP4, IQGAP2, CDKN2B, TOPBP1, SKP2, CCNB1, KALRN, FRAT1, AXIN2, DOCK1, HSPA8, STAT5B, H3C13, MCM2, CDC37, PAK3, S100A4, PRKAB1, ITGB1, H3C1, AXIN1, CHEK1, SH3BP2, KPNB1, PTPN1, DUSP10, RAF1, INCENP, MSH2, KSR2, TNFRSF1A, PAK6, PRKCA, CUL1, XIAP, SHC3, ELK1, RAP1GDS1, FANCM, AURKB, AR, AKT1, GDNF, ABI2, DCC, FLT4, NCK2, KLB, RRAGB, SOS2, ERBIN, PTPN6, VAV1, CDCP1, BLNK, CLSPN, STAT1, EPS15, DUSP7, HDAC6, CDC6, CAV1, MATK, FKBP4, MCM3, CBLB, PAK2, MAPKAPK2, KIF20A, ATF2, TP73, GSTP1, LAMTOR5, VEGFA, PAK1, PDPK1, HRAS, GRB10, FGFR1, MYBL2, GDF15, SOCS3, MCL1, ANOS1, BLM, FGF9, BCR, SH2B1, PIM1, MRE11, PLK1, PTEN, CTNNB1, ATM, NCK1, NRTN, PPP3CC, DNMBP, CTNND1, ENAH, AKT1S1, IQGAP1, DUSP1, CBL, TACC3, PIK3R1, MAP3K7, RRAGA, SKP1, ABL1, APC, RPS6KA5, PGF, HSPA4, HSP90AA1, USP7, MKNK1, PRKAG1, SOS1, ESR2, BRCA2, H1-0, EGFR, LAMTOR2, ENO1, TLR2, ERBB4, DBF4, CREBBP, POLA1, CCNB2, HGS, ARRB2, CD3E, TNK2, YES1, PRKAA2, MAPT, RAD52, CAMKK1, JUP, MAP3K2, LDHA, DUSP9, CLIC6, STUB1, STAT5A, GRAP2, BHLHE41, ARAF, CCNH, CCND3, ATR, GSK3A, FYN, CLIC5

Column: 13058_2023_1648_MOESM3_ESM.xlsx-Hit_overlaps-Resistance_Sensitivity_Association_hits_Top_20_ABCG2_overlap_with_CRISPR_KO_screen
Genes (36): ALPP, AVPI1, TEX9, ULK2, ABCG2, ITGBL1, ALDH3B1, FRMD3, GIMAP2, HOPX, PRLR, BMPR1B, SLC25A21, RPL13, SESN3, DIO2, FOXF1, DHRS2, RIBC2, AUTS2, AZGP1, GUCY1B1, SEPTIN3, BMP2, PTPRM, SOX11, ZNF649, SLCO1B3, SEMA3A, ZNF233, REEP1, ZNF529, TLR4, TMEM139, ADORA2A, CDK14

Column: 13058_2023_1648_MOESM3_ESM.xlsx-Hit_overlaps-Unnamed_13
Genes (24): ONECUT1, ABCG2, PTPRM, CYB561D2, PCDHGB6, ITGB7, NKAIN4, COL4A4, CREG2, HRC, CGB8, TLR4, ZNF404, SERPIND1, DNAI1, ZBED2, GPR83, MANSC4, LIPJ, SMOC2, MOGAT2, C4BPB, PTCHD1, ZNF439

Column: 13058_2023_1648_MOESM6_ESM.xlsx-IPA_events_genes-Differentially_significantly_affected_IPA_events; 13058_2023_1648_MOESM6_ESM.xlsx-Lapatinib_THZ531_0_1_uM-Symbol
Caption: is an increase in premature cleavage and polyadenylation in introns, called “intronic polyadenylation” (IPA) [**6**]  Additional file 6: Table S5. Quantifications of intronic polyadenylation related counts from RNA-sequencing upon treatment with THZ531, lapatinib, nilotinib and combinations in Hs578T
Genes (304): MGME1, GDAP2, GPR107, RIC1, NRP1, MARCHF3, DIDO1, NBPF12, NBPF9, AMOTL1, LMTK2, APOLD1, RBM4B, NPAS2, ROR1, ARHGAP21, TNRC6C, RBM26, ZMAT3, CAPN7, STMN1, NCOA5, SMURF1, EGFR, C2CD2, DOT1L, DEPDC1B, COL12A1, TBC1D8, SMC5, DCAF1, ZFYVE9, PGS1, MAP3K4, RBM41, GTF2A1, TACC1, CNST, RABEP1, UHRF1, PCM1, SGIP1, OBI1, TUT4, EXO1, BAZ1B, KLF3, PPARG, FARP2, ST3GAL1, NBPF8, NAV1, MAGI3, ERCC6L2, RSF1, PLEKHM3, AFF1, PDE1C, CPT1A, STAM, HERPUD2, NAV3, KLHL42, SLC38A1, UTRN, GAN, FBXO34, TRAF6, SETD2, UBN1, MEF2A, VIRMA, POMK, BLTP3A, DOCK5, BTBD9, SLC4A7, NBN, STX2, ARHGEF28, ATL2, TRIM33, ZBTB46, UST, RAI1, PUM1, POLR1B, TMEM245, SPEN, POLH, VANGL1, PTPN14, CEP83, TMEM161B, RANBP10, SGK3, CNOT4, TRIM5, FANCC, PHIP, ZFX, KCNQ5, EHBP1, USP13, RHOT1, PSCA, SSH1, HS3ST3B1, MCM10, TTC7A, ZFPM2, USP10, ARK2N, ANKRD50, MRTFA, MGA, RPS6KC1, ELF2, UIMC1, N4BP1, METTL3, KDM2A, SLC25A37, DAB2IP, CLASP2, NUP42, SLC6A6, MOSPD1, TNS3, ANKRD13C, RAD18, VPS54, CCDC93, SYNJ2, FBXL12, PUM2, SMARCA4, MID1, CDC27, FBXO28, LRCH3, WTAP, WDR43, INTS7, PSD3, PARD3B, BUB1B, TPX2, LPIN1, VAPB, ZZZ3, CAB39, CWC22, STXBP5, LDB2, HELZ, ERN1, BLTP3B, EIF2AK3, PKD2, BPTF, CUL1, TAF1B, JAK2, DBF4, CDK6, DIP2A, MCMBP, NGF, AGAP1, CEMIP2, ZNF574, AGO3, INPP5A, WWC2, PDLIM5, PGBD3, LATS2, AGO2, SOS1, TRAPPC10, TRIM24, CHIC2, IREB2, TRAPPC8, KMT2C, AEBP2, PPFIA1, SYNC, ARFGEF1, SACS, SPRYD7, RBBP6, SHQ1, SPRED1, RNF38, TXLNG, PUS7, ZRSR2, PRKCA, TENM3, ASAP2, YEATS2, PRR12, RHOBTB3, SGO2, CREB3L2, PIAS1, PDSS1, ALMS1, TASOR, MTSS1, CAMK1D, ERCC6, BROX, KATNAL1, SH3BP4, MICALL2, F3, ITPRID2, ATG2B, CEP85, BCOR, ODR4, NDST1, CBL, HECTD1, CABLES1, PPP1R13B, ELF1, NDC80, LRRFIP2, NBPF3, RPS24, SETD5, LMX1B, ANKRD54, ZBTB44, C8orf44-SGK3, CLSPN, GRB10, BMPR1A, FOXK2, CHUK, ANKRD33B, BPGM, UPF2, TMEM209, KCTD3, NHLRC2, MED15, STAG1, PCNX2, NSD2, NFKBID, APBB2, ABHD17C, YAP1, ADARB1, ANKRD17, WDFY3, PHF14, MYO1E, MIMS1, PVR, NCOA6, TULP4, ACVR1B, RNF216, BCAR3, ZNF138, E2F3, FBXL5, CTDSPL2, KLHL24, NRDE2, ZNF462, TMEM87A, FNBP4, TRAM2, BRAF, WDR7, SIPA1L3, MCPH1, ZNF654, JDP2, GLI3, MAP3K5, KIF18A, TGIF1, ANKLE2, UBE3C, TBC1D4, KIF1B, POLR3F, NBPF15, PRAG1, CBLB, TEAD1, STK17B, TASOR2, UBXN7, CHST10, UBXN2A

Column: 13058_2023_1648_MOESM6_ESM.xlsx-IPA_events_genes-Unnamed_1; 13058_2023_1648_MOESM6_ESM.xlsx-Nilotinib_THZ531_0_1_uM-Symbol
Genes (280): SYNJ2, ZRSR2, GLI3, SIPA1L3, WWC2, TOPBP1, TTC7A, NCOA6, LARP4, ANKRD13C, ZZZ3, NBPF3, NBPF15, BET1L, NAV1, ANKRD50, TBC1D8, CNST, SPRED1, NBPF12, TACC1, AMOTL1, BROX, RPS6KC1, ASAP2, ORC5, TAF1B, HS3ST3B1, RBM26, VPS54, BCOR, PHF14, UPF2, TRIM33, EGFR, STK17B, PDSS1, CLSPN, FBXO28, SGO2, PSD3, CABLES1, ERCC6, PGS1, DOT1L, UHRF1, ADARB1, TASOR2, EIF2AK3, ABHD17C, LRRFIP2, RSF1, F3, H2BC15, PUM2, RIC1, SGK3, MID1, PUM1, MAGI3, PHIP, N4BP1, FOXK2, BPGM, MTSS1, NAV3, CEP83, WDR7, TUT4, FBXO34, ARHGAP21, UBXN7, GAN, ANKRD17, ZNF462, MCPH1, RHOT1, ZFPM2, TMEM209, NRP1, TBC1D4, TJP1, USP13, MAP3K5, RANBP10, VIRMA, TNRC6C, TRAF6, LDB2, CWC22, SACS, RABEP1, TNS3, NHLRC2, PPFIA1, ATL2, CUL1, IREB2, CHST10, SLC25A37, TASOR, DIDO1, TRIM24, MCMBP, ZFYVE9, CEP85, FNBP4, TMEM245, ITPRID2, MGME1, HECTD1, ARK2N, PGBD3, TMEM87A, CBLB, SMC5, KLHL42, SH3BP4, FBXL5, ANKRD54, ST3GAL1, CHIC2, SETD2, POLH, MARCHF3, INTS7, TMEM161B, RPS24, WDR43, SLC6A6, USP10, TXLNG, NRDE2, TRAM2, MIMS1, PANK1, E2F3, UIMC1, PRAG1, NGF, SMURF1, EHBP1, GPR107, PRR12, YEATS2, KAZN, BLTP3B, SETD5, CNOT4, KMT2C, GDAP2, BCAR3, PRKCA, STAM, NCOA5, ATXN2, FNIP2, STMN1, WTAP, NFKBID, CPT1A, ATG2B, JDP2, KHDC4, POMK, KLHL24, NDC80, ERCC6L2, NPAS2, TPX2, RAI1, KCTD3, BAZ1B, ZBTB44, PCNX2, ANKRD33B, APOLD1, MICALL2, ALMS1, TGIF1, PPP1R13B, C2CD2, ARHGEF28, LPIN1, ZNF574, RBM41, NBPF8, DOCK5, EXO1, CBL, SMARCA4, MGA, PUS7, CREB3L2, PARD3B, MRTFA, TRAPPC8, NBPF9, LRCH3, LMX1B, FARP2, WDFY3, KLF3, SOS1, AFF1, SLC38A1, UBE3C, STAG1, DBF4, STXBP5, JAK2, ROR1, KATNAL1, SLC4A7, ZFX, KDM2A, BPTF, CAMK1D, AGAP1, SHQ1, AGO3, ELF1, MOSPD1, SPEN, MED15, RNF38, OBI1, C8orf44-SGK3, CLASP2, ANKLE2, APBB2, CHUK, PIAS1, STX2, SSH1, PCM1, MAP3K4, ACVR1B, PDE1C, ERN1, CEMIP2, CDC27, ZMAT3, DIP2A, PLEKHM3, AUH, CAPN7, KIF18A, AEBP2, CDK6, CCDC93, BTBD9, CAB39, RBBP6, VANGL1, PTPN14, RNF216, NDST1, ELF2, COL12A1, POLR3F, ARFGEF1, UST, MCM10, ZNF28, MEF2A, ODR4, PKD2, BRAF, TULP4, NSD2, MYO1E, TRAPPC10, PPARG, SPRYD7, UTRN, DEPDC1B, DCAF1, POLR1B, BLTP3A

Column: 13058_2023_1648_MOESM6_ESM.xlsx-IPA_events_genes-Unnamed_2; 13058_2023_1648_MOESM6_ESM.xlsx-THZ531_1_uM-Symbol
Genes (149): RPS6KC1, ARK2N, USP13, ZFPM2, SLC25A37, IREB2, MID1, SGO2, RIC1, PGS1, TRAF6, STXBP5, CWC22, ZNF574, DIDO1, FBXO34, EGFR, PKD2, JAK2, NAV1, PUM2, ITPRID2, KIF18A, NRDE2, CBL, CABLES1, PGBD3, BET1L, RAI1, TRIM33, CUL1, BROX, ANKRD54, ARID5B, MARCHF3, E2F3, RNF38, BRAF, TUT4, ERCC6, STAM, ANKLE2, BCAR3, LATS2, WTAP, YEATS2, CEMIP2, SH3BP4, ST3GAL1, POMK, LRCH3, NBPF9, ZZZ3, VANGL1, BLTP3A, PRR12, TRAPPC10, ZMAT3, NCOA5, STMN1, PIAS1, EXO1, WDR7, RANBP10, ARFGEF1, NAV3, FNBP4, ACVR1B, HS3ST3B1, UBXN7, VIRMA, CAPN7, NBPF3, ATL2, METTL3, BCOR, KLHL24, SMURF1, KCTD3, AGAP1, NBPF8, H2BC15, FBXO28, ROR1, NCOA6, ANKRD13C, LRRFIP2, CHIC2, NDC80, PSD3, SOS1, PCF11, ZNF462, GAN, STK17B, ZFX, ANKRD17, TNRC6C, CNST, MRTFA, LMX1B, INTS7, SHQ1, RPS24, STAG1, TASOR, SPRED1, GDAP2, MGA, ANKRD33B, FOXK2, BTBD9, SPEN, DOT1L, SIPA1L3, TULP4, KLHL42, DOCK5, GLI3, TAF1B, EDRF1, RNF216, EIF2AK3, APOLD1, AEBP2, PLEKHM3, KMT2C, UTRN, UPF2, MCM10, NUP42, WDFY3, NDST1, DCAF1, CBLB, POLH, CHST10, CEP85, TASOR2, SSH1, PDE1C, BPTF, MAGI3, CNOT4, TRIM5, TGIF1, BAZ1B, HELZ, RSF1

Column: 13058_2023_1648_MOESM6_ESM.xlsx-Lapatinib_THZ531_0_1_uM-GeneID
Genes (302): N4BP1, DCAF1, SYNJ2, MAP3K5, UST, TTC7A, AFF1, KLHL42, RHOBTB3, ZRSR2, SACS, FBXO28, LPIN1, OBI1, TBC1D4, MYO1E, TXLNG, MOSPD1, RPS24, UHRF1, SOS1, DIDO1, F3, SSH1, CEP83, SPRED1, PPP1R13B, TMEM245, PRAG1, WTAP, VPS54, EHBP1, ABHD17C, CAPN7, PPFIA1, SETD2, TUT4, ANKRD17, SGO2, SLC25A37, ASAP2, KATNAL1, NAV3, ST3GAL1, LDB2, RAI1, WDR7, FBXO34, EIF2AK3, LATS2, ZFPM2, ZNF654, NHLRC2, PDSS1, GLI3, SPRYD7, CHIC2, SETD5, PHF14, ZZZ3, PUS7, PDLIM5, BCAR3, STXBP5, UIMC1, TBC1D8, ANKLE2, POMK, BCOR, NBPF9, TPX2, PPARG, ANKRD13C, PCNX2, SGK3, PLEKHM3, ZMAT3, GDAP2, SYNC, TMEM161B, TAF1B, SMARCA4, MAP3K4, RPS6KC1, RSF1, NUP42, DOT1L, KLF3, NFKBID, LMTK2, HS3ST3B1, YEATS2, ZFYVE9, JAK2, APBB2, NRP1, TRIM33, PRKCA, SMC5, PRR12, UTRN, CTDSPL2, HELZ, USP13, FANCC, TRAPPC8, NCOA6, TASOR, NDST1, KCNQ5, TGIF1, NGF, AEBP2, ANKRD50, RAD18, VIRMA, SMURF1, SPEN, C2CD2, POLR3F, EGFR, YAP1, KLHL24, APOLD1, BROX, BAZ1B, STAM, ERCC6, TRIM5, UPF2, PUM1, NBPF3, ANKRD54, JDP2, CBLB, PUM2, ZNF138, COL12A1, CHUK, TEAD1, PVR, STMN1, TRAPPC10, CDK6, FNBP4, CEP85, PSD3, ATG2B, NCOA5, UBN1, CREB3L2, BRAF, CUL1, SLC4A7, MTSS1, BMPR1A, LMX1B, TMEM87A, TRAM2, ARHGAP21, CLASP2, GTF2A1, NBPF15, METTL3, DIP2A, NBN, RBM26, UBXN2A, WDFY3, MRTFA, MGME1, HECTD1, RBM41, PHIP, FBXL12, ZFX, NSD2, ZNF574, TNRC6C, GAN, GPR107, RNF216, BLTP3A, SIPA1L3, CHST10, CPT1A, PDE1C, DOCK5, NPAS2, TRAF6, NDC80, E2F3, BUB1B, NAV1, POLR1B, IREB2, RABEP1, FOXK2, CWC22, BPGM, NRDE2, SLC38A1, UBE3C, VAPB, SHQ1, TASOR2, USP10, PTPN14, CDC27, STK17B, KIF1B, MIMS1, KMT2C, ARK2N, MGA, DEPDC1B, KDM2A, PARD3B, SGIP1, POLH, NBPF8, ELF2, TULP4, FARP2, WDR43, MEF2A, ACVR1B, TMEM209, MCM10, BLTP3B, ERN1, CAMK1D, ELF1, RNF38, RHOT1, CABLES1, AGAP1, MAGI3, DBF4, VANGL1, WWC2, RANBP10, ODR4, ZNF462, PCM1, STAG1, INTS7, LRRFIP2, CNOT4, PIAS1, MICALL2, GRB10, ARFGEF1, CEMIP2, ANKRD33B, RIC1, DAB2IP, AGO3, CNST, PSCA, ZBTB46, ROR1, TACC1, PKD2, SH3BP4, ATL2, ALMS1, KIF18A, MID1, MCMBP, SLC6A6, STX2, BTBD9, ZBTB44, ARHGEF28, MCPH1, NBPF12, ADARB1, TNS3, INPP5A, BPTF, LRCH3, MARCHF3, HERPUD2, TRIM24, CAB39, ERCC6L2, AMOTL1, CCDC93, CBL, RBM4B, AGO2, RBBP6, UBXN7, MED15, PGS1, KCTD3, EXO1, CLSPN, FBXL5, TENM3, ITPRID2

Column: 13058_2023_1648_MOESM6_ESM.xlsx-Nilotinib_THZ531_0_1_uM-GeneID
Genes (278): TMEM209, DIDO1, BCAR3, TASOR2, CABLES1, ADARB1, KHDC4, CPT1A, CNOT4, NPAS2, FBXL5, NDST1, VPS54, ERN1, BLTP3B, APOLD1, BPTF, VANGL1, STK17B, TGIF1, PUS7, ELF2, BAZ1B, PDSS1, OBI1, CLASP2, H2BC15, RBBP6, ZFYVE9, ARHGAP21, SLC4A7, DBF4, GDAP2, RANBP10, NDC80, RBM26, UST, ST3GAL1, UTRN, SMC5, CBL, CEP83, ATG2B, BTBD9, MTSS1, EIF2AK3, ZFX, PARD3B, PHF14, E2F3, PANK1, COL12A1, ZRSR2, TUT4, NRDE2, EGFR, NBPF8, HS3ST3B1, MYO1E, TMEM87A, JAK2, LDB2, BROX, PGS1, NBPF15, TOPBP1, MCM10, AFF1, PCM1, UIMC1, ROR1, BRAF, CAMK1D, YEATS2, WWC2, UBXN7, PPP1R13B, MED15, NGF, CDK6, NFKBID, PLEKHM3, TNRC6C, TRAF6, USP13, KAZN, NRP1, TPX2, CEMIP2, TASOR, POLR3F, FBXO28, TXLNG, PCNX2, LPIN1, KCTD3, NAV1, ARK2N, MCPH1, JDP2, KIF18A, KATNAL1, IREB2, SOS1, SPRED1, STX2, ZBTB44, ZZZ3, FNBP4, KDM2A, HECTD1, ERCC6, CHUK, MARCHF3, FNIP2, CUL1, KLHL24, TRIM24, RNF38, TAF1B, SH3BP4, DOCK5, ANKRD54, CEP85, CREB3L2, TNS3, POLR1B, RHOT1, RPS6KC1, CAB39, SGO2, MAGI3, KLHL42, TULP4, NCOA6, ZFPM2, RNF216, PUM1, MOSPD1, AEBP2, DOT1L, FOXK2, ZMAT3, ABHD17C, SMARCA4, ANKLE2, UPF2, SLC38A1, NSD2, SLC6A6, ASAP2, WDFY3, ACVR1B, STAM, STXBP5, CNST, MAP3K5, MCMBP, PPARG, ITPRID2, TMEM245, EHBP1, LMX1B, PRR12, SHQ1, RAI1, CCDC93, FARP2, LRCH3, MIMS1, WTAP, C2CD2, CAPN7, LARP4, TRAM2, ARHGEF28, ZNF574, SYNJ2, ARFGEF1, ALMS1, TRAPPC10, PUM2, GAN, AGO3, GPR107, TJP1, CLSPN, RPS24, ANKRD50, PKD2, ELF1, GLI3, SETD5, ATXN2, POMK, PDE1C, TBC1D8, NAV3, FBXO34, BPGM, MAP3K4, AGAP1, ODR4, SPRYD7, TACC1, NBPF12, MID1, MRTFA, ANKRD17, DIP2A, STMN1, KLF3, SMURF1, PRKCA, PPFIA1, PSD3, UBE3C, APBB2, UHRF1, TTC7A, ZNF462, TMEM161B, CHST10, ZNF28, BET1L, CDC27, PHIP, N4BP1, NBPF3, SACS, BCOR, WDR7, POLH, INTS7, PTPN14, SGK3, SSH1, MGME1, LRRFIP2, SIPA1L3, ANKRD33B, DCAF1, ORC5, RIC1, USP10, RABEP1, TRIM33, ATL2, MEF2A, ERCC6L2, PRAG1, STAG1, MGA, AUH, SPEN, CWC22, NBPF9, CBLB, SETD2, VIRMA, KMT2C, TRAPPC8, BLTP3A, AMOTL1, EXO1, F3, NCOA5, ANKRD13C, CHIC2, NHLRC2, TBC1D4, DEPDC1B, PIAS1, RSF1, MICALL2, SLC25A37, RBM41, WDR43
